Paper: PMC7951976 (part 2 of 2)
Source: Rummagene, which extracts columns of genes from supplementary tables. Genes are given as human symbols even where the study used another organism, and not in the table's order.

Column: pcbi.1008778.s002.xlsx-h85_DEDown_Summary-gene
Genes (186): FLNB, ALPK2, TXNRD2, EDN1, KIAA0408, IGF2, IGF1R, LMX1B, MYL9, HHIP, EDA2R, TGFB1, IER3, COL1A1, FRMD6, GATA2, TFPI2, COL5A1, ETS1, PI15, BMP4, THBS1, ITPR2, IFIT1, CRHBP, JPH2, STK10, MATN2, MCTP1, GADD45B, GATA3, IQCJ-SCHIP1, COL1A2, LIF, PDE1C, KLF5, ARHGEF28, GPC5, SCN9A, CAVIN1, NABP1, NPY2R, GCH1, ABCD2, ANXA1, EGFR, OXTR, VGLL2, MET, LIMS2, NIBAN1, OLFML2B, SLC17A8, CLDN1, AHNAK, CAV1, ADGRL4, ARSI, IGFBP3, JUNB, ABCB1, NRK, VGLL3, ITGA9, AKAP12, ADAMTS16, FGF10, PDGFRA, SLC12A1, PTPRZ1, CAV2, RRAS, GDF6, PDE7B, ADGRG6, GUCY1A1, ATP2C2, RFTN2, NKX2-2, CDKN2B, LAMA4, MYH9, VSX2, CYP26B1, CRIM1, TPH2, VIT, GLIPR1, P3H2, FLNC, TENM1, SCRG1, ID1, RELN, SPOCK1, LAMP3, HEPACAM2, STARD13, VAX1, OPCML, ARHGEF6, DOCK10, ACTC1, GREM1, PIK3AP1, UBD, DLC1, SYNJ2, ITGA1, FEV, SLC6A4, ELK3, PDE3A, ITGAV, LHX6, LAYN, PLAT, MYH10, SLC12A2, PMP2, TAGLN2, ITPR1, PLXND1, COL12A1, COL4A1, LMCD1, PDGFB, SFRP4, RPS10-NUDT3, PAPPA, LEFTY2, TNFRSF9, ARSJ, COL8A1, MXRA5, MYOF, HBEGF, SAMD4A, ADAM9, INPP5D, RBM20, FILIP1L, LRP1B, HEG1, TGFBR2, F2RL1, TMTC1, LHX4, TAL1, COL25A1, NWD2, FOSL2, SLC18A2, CARD16, ANKRD1, EMILIN2, MFAP5, HNMT, MAOB, CP, ANXA2, CSRNP1, COL3A1, CD248, UNC93B1, CPA4, CDK6, TNFRSF10D, CFC1, GPC6, ADAMTS15, CCDC146, PLAU, SERPINB8, COL5A2, DRAM1, BAMBI, ITGA11, HOXA1, CDH6, S100A10, SGMS2, CLSTN2, GLRA3, EMP1, ARHGAP29

Column: pcbi.1008778.s001.xlsx-h10_EU_Summary-gene
Caption: to control samples. Our bioinformatic analysis revealed that 929 genes were upregulated significantly earlier (**S1 Data**)  Summaries of expression characteristics for genes classified as exhibiting differential timing or expression in H10.(XLSX)  Click here for additional data file
Genes (918): UNC5C, PPP2CA, BTN3A1, GPR155, KIAA0319, CHRM2, ACSL6, NKX6-1, COLEC12, ATXN1, S100B, HCRTR2, TMEM74B, PSRC1, CACNA1C, SPIN4, TMEM145, ATP2B3, PFKP, GAP43, BRINP3, MAP3K12, FNBP1L, SYNM, GDAP1L1, IGLON5, LGI1, FAM162A, FAM169A, CACNA2D2, LRATD1, NAP1L5, JAKMIP1, NCOA7, EML5, RCAN3, RLF, SRRM3, TMEM198, SNRK, TLE2, RGS11, TCEAL5, AP3B2, ARL2BP, RTN3, NYAP1, PLOD2, FUCA1, NTM, SMTNL2, CHD5, NLGN3, PARP6, ZNF441, ZNF32, ATP6V0D1, RIMKLB, ECEL1, GRIA3, RASA4, CELF6, PLXNA4, CACNB2, DLGAP2, NRSN1, ARHGAP24, AK1, TPP1, SATB1, KLC1, SV2C, DGKI, FBXO44, GRIK5, GLRA2, DIPK1A, PRKACB, GFOD2, FUT9, PDE4B, AHNAK2, DDX24, RAI2, PRRT2, GATA2, SPRN, EFNB3, MLF1, DTX1, MAP3K10, NFIA, STMN4, MAB21L2, ERO1B, CNTN1, METRNL, TOX2, PDE4A, LRRN2, GPD1L, GAREM1, HDGFL3, RAB27B, CTC1, MOXD1, RFPL2, SLC37A1, NSMF, RYR2, ACTL6B, P4HA1, PLPPR2, PTGER3, ABCG4, NAPB, BMP7, OLFM2, GNAI1, ATP1B2, SH3BP5, UBD, RAB6B, EFCC1, APBB3, RUNDC3B, BEX5, GPHN, PHOX2B, MICU3, CD109, RTN4RL1, DLG4, MST1, GPR137C, LETMD1, GPM6B, PLCXD3, MFSD6, TMED9, PDE1A, UBASH3B, ISLR2, FSTL5, REEP1, MCF2L, FANCF, AQP4, CPEB1, KLHL13, CACNA1B, ASIC2, STUM, TAGLN2, SLC12A1, C2orf72, RYBP, SERP2, CEP170B, ARRDC4, DGKE, SGIP1, CAMSAP3, CARMIL3, PNMA6A, NKX2-1, USP27X, TMEFF2, SBK1, GSTA4, IQSEC3, ST6GAL2, FGF11, IFNAR2, CPE, AMIGO2, AMER3, SCG5, DIO3, PCDHB2, CACNA1E, TXLNB, MITF, KLHDC9, CACNA1I, PHACTR1, DEAF1, PLEKHA6, RAB3A, CFAP418, ZNF74, ATP2B4, ZNF490, TMEM196, GRIA4, NXPH4, CPXM2, HAP1, CD248, PTPRE, SLC1A6, CHGB, CAMK2N2, LMBRD1, VIPR2, PSMD10, WNT5A, MAST1, LGALSL, HMGCLL1, ZXDB, MMP15, H4C14, NCAN, GPRIN3, GABBR1, FRS3, SCN9A, EDNRB, THRA, MSI2, PTPN5, STX1B, DMD, TTC9B, RAB6A, GRIN2A, PALM2AKAP2, SPIN3, CACNG8, MANEAL, CD200, TMEM106B, CAMLG, TAPBP, ZDBF2, NANOS1, CLIP3, DMTN, CRYL1, RIBC1, FGD3, TRIM9, SLC10A4, ZC2HC1A, SLC35E1, BICRAL, PNMA8A, ADAMTS2, GCK, NPTXR, DRP2, NPTX2, PPP1R13B, KCNJ9, GLRA3, PCMTD1, TMCC1, ACOT8, SNPH, TAFA1, MAPRE2, BORCS5, DNM1, GRM1, LBH, AGAP2, TSPAN13, GOLGA5, ATP6V1G2, ADAM22, CFC1B, RERG, PTPRR, TBC1D32, SLITRK6, HPCAL4, SEC11C, UNC79, SRD5A1, POU2F2, MTMR7, DCX, CELF4, SLC1A3, C18orf32, ZBTB8A, CYP51A1, NFIB, CISD2, TMEM229B, CGREF1, STAT3, CAMTA1, CFAP126, HS3ST4, TMEM158, NXPH1, QDPR, ATCAY, FABP7, TCEAL4, INPP5D, MYT1L, TPH2, EPHB6, FEZ1, MGAT5B, TLE6, C14orf93, EBF1, BCL11B, VSTM2A, EEF1A2, NAT16, TH, NRN1, GALR1, NELL1, SYT14, RAB18, EXD2, SHH, RHOJ, PRKAR1B, FAM171A2, GRIN2D, STMN2, LAMA4, EFHC2, REPS2, MMP17, CA10, ASTN1, BNIP3, LPAR1, INHBB, LMTK3, GABRA3, ZCCHC18, PDZRN4, RIC3, ABCA1, NBEA, BEX4, RHOC, FRA10AC1, DRD1, SLC24A3, RIMKLA, FBRSL1, RSF1, NNAT, OAZ2, JAM2, ABHD17C, SOWAHA, TMEM63C, SNX10, PPP1R3C, ELAVL4, PEG10, FAM177A1, CACNA2D3, TACR1, ASPHD2, GRM5, SLC9A9, ANKRD46, KCNA5, MAGI2, APPL1, PCSK2, JAK1, SPOCK3, RGS4, PNPO, SLITRK2, LACC1, ATP6V1A, SLIT1, FUT2, APC2, OLFM1, LPGAT1, GOLGA8B, KCNA3, KCNN3, DTHD1, SCN7A, ZFAND2A, ZNF548, PSD2, CRY2, RGS2, LHX4, AKR1C1, S100A10, GM2A, VSTM2L, RHOBTB3, ZBTB7C, AHI1, GDPD1, SYT16, NECAP1, MTMR9, PDLIM1, THSD7B, H2BC5, SRC, BSN, ABCA5, ASCL1, ZNF23, ANK2, FAM131B, STMN1, ARPP21, TRPV1, ATXN7L3, COPS8, SHF, ZSCAN2, GABRA1, SLC25A27, BLCAP, MORN5, TLCD3B, PRPF40B, RAB39B, RPS10-NUDT3, MBNL1, ZRSR2, RIMS1, SST, SCRT1, ADAMTS10, SOX9, FGF13, C8orf34, FLRT1, BTNL9, SULT4A1, CALM3, BRWD1, PTPN11, KIF5C, YPEL3, SPAG17, ABCA8, SLC24A2, GPR12, DIRAS1, GRIK3, SH3GL3, KLHL1, SRCIN1, TMEM266, USP4, GNG3, SLC9A7, CNGA3, MAGEE1, JPH3, NMNAT2, NEUROG2, ETFB, SPMIP4, TIMP4, CADM3, SYT4, PNMA5, SEZ6L, MAPT, DCN, KIRREL3, SARAF, RPH3A, MFF, GNG11, PCDH9, PPP2R5B, PPFIA3, XIAP, RALGPS1, DNAAF4, NRXN3, BEX1, CACNG7, SIAH3, FCHO1, TMEM59L, CELF5, SEC14L2, LMNA, CACNG2, ITIH5, SLITRK3, PCMT1, P2RX3, RUNX1T1, CNTN4, MKRN3, HDAC5, ERMN, ZBTB6, GNAO1, CLASP2, CHRNA7, EZH1, SLC6A4, SH3BP2, ARIH1, RIMS3, RGS3, LAMB3, ARMC3, LHX6, PHF21B, GRIK1, MET, TRIM46, ALDOC, SLC7A14, PCDH8, PEX16, CACFD1, PLPPR5, POU3F4, C2orf80, SCAMP1, TM2D3, REM2, DKK3, TMEM42, NCDN, ZNRF1, PPFIA4, KIF5A, NDUFA1, CBFA2T3, DZIP3, NF2, DOC2A, AKR1C2, PCYOX1, MYT1, MMP24, ZCCHC12, DLX5, ADCYAP1, PHACTR3, GPR26, SSH2, SPAG1, ANKH, DNAH2, MPV17L, MRFAP1L1, ARMC8, ADRA2A, ENO2, NEFL, SYT3, TMEM163, CBLN2, TOX, DNAJC12, C12orf76, DNAH9, KIF3A, JAKMIP3, SSPN, TMTC2, STAMBPL1, ARHGEF9, OLA1, SOX8, IGFBPL1, PORCN, BEX2, ANAPC10, FGF10, UBE2QL1, ZMAT4, KLHL35, CLBA1, NALF1, ASPHD1, SNAP25, ESRRG, RAMP2, RAB3C, ADGRG6, KLC4, SQSTM1, KLHL32, GABRG2, TSPAN7, FRAT1, SPOCK2, FAM135B, ENHO, ARHGAP31, SLC15A2, GNG2, GSG1L, FRMD3, H4C15, NDUFA5, PTK2B, ARL6IP1, TEKT1, COX20, TENM1, PFDN5, CERS1, ZNF540, KCNH8, LRRTM2, GREM1, EFHB, RGS7BP, POFUT4, CYLD, LANCL2, DRC2, RTL1, PCDHB16, UNC13C, ADCY5, VGLL2, PPP1R16B, MASP1, MAOA, C11orf96, SLC1A1, ZNF474, FXYD7, AEBP1, ARHGDIG, GHR, PPP2R2C, FAM241B, LDLRAD4, PTCHD1, CEP126, GFPT1, EMP1, SEMA4A, ZNF536, PDK4, EYA1, SLC6A1, CRMP1, LDHA, CCDC112, NEFM, CD36, TMEM232, ZDHHC11, SCAND3, HEPACAM, PDK1, KSR2, KCNA4, PAK6, ACYP1, PACRG, SCAMP5, SLITRK1, PLEKHB1, CDC42, NR4A2, CREBL2, GARNL3, FAAH, SPAST, CHPT1, LRRTM4, FAM133A, KCNAB1, KCNMB4, NUDT3, ISL1, ADGRA1, F8A1, RBFOX1, SMPD3, SLC2A11, SHANK1, CSGALNACT1, CCDC28B, SLC4A10, ACSL4, FREM1, IGSF3, SLC35E2B, LRRTM1, SLC45A1, SYNGR1, DGKG, SLC16A12, KCNN1, FAM199X, ENKUR, GABRA2, TCEAL2, NEDD4L, CLXN, EIF4A2, ATP13A2, GID4, ZNF652, ACAD11, DCK, COL23A1, ARHGAP5, KCNB1, GREM2, CCDC170, NADK2, MAOB, FTH1, DZIP1, PREX1, LGI2, NDFIP1, ST6GALNAC6, LPCAT2, BTG1, HSPA4L, TXNDC16, CPEB3, LY6H, MYOM2, CACNB4, TMEM151B, RUNDC3A, PKIB, DSCAM, PLXND1, ASGR1, LRRTM3, RIT2, OTP, RAB3D, PINK1, ADGRB3, CCDC39, ZSCAN9, CYRIA, ACVR1B, PJA1, PCDH10, DSTYK, ATP1A3, TRANK1, NRP1, LRRK2, H2AC25, FAM184B, PHYHIP, ANKRD12, FOXA2, RALYL, CACNB1, GGT7, ABAT, IL13RA2, SNAP91, SORCS3, LIN7B, SYT13, SERPINF2, DIPK2A, MGAT5, WDR91, PCDHA6, TRIM23, NREP, DTX3, RIMBP2, OTUD7A, TMEM121B, SLC2A13, ANKRD42, SLC22A15, C1QL4, FGF14, ST8SIA4, CCDC81, SYP, BAZ2B, CACNB3, IRF9, TNPO2, SLC17A6, CCDC146, CSMD3, MATCAP1, ELAVL2, STARD10, EPCIP, SFXN3, CPT1A, FAM234B, TNFSF9, PNPLA8, CLCN4, SSTR1, LINGO2, CFAP52, SYT5, ZNF793, C11orf87, PHLDA3, PODXL2, ING4, FKBP1B, LRRC4C, TAC1, SPTBN4, CRB1, CELSR3, KLF11, DISP3, SMARCA2, THSD4, KIF21B, SLC8A2, ATP2A2, PLXDC1, GAD2, SYN3, DOP1A, EPHA5, KCND2, CDK5R1, DLL3, DRC9, DDC, DNAJB4, SLC5A7, NFASC, OTUB2, C6orf62, PRKCZ, VXN, GPC2, KCNAB2, BEND6, GRIK2, TMEM35A, CANX, C1QL3, GRAMD1A, NKX2-2, CPNE5, DAW1, TIGD7, TMEM200A, STARD4, ZDHHC14, GALNT13, SPON1, GNPTAB, THSD7A, TLE5, SERTM1, ASIC4, PXDC1, APCDD1, KIFBP, ABLIM2, FRY, TRNP1, CSAD, BRINP2, LRRN3, ONECUT2, GPR37, CDH12, CHL1, GABRG1, SLC1A2, NRXN1, DISP2, GRIK4, SGSM1, CDK5R2, FAM117B, NSG2, ENO4, GPM6A, CNTNAP4, ATP6AP2, PRLHR, MTURN, SKP1, SCN3A, CTXN2, FAIM2, GPRASP1, KPNA5, ELF4, SYN1, SCN4B, OSBP, INA, CALB2, PPP1R2, RBM11, NRXN2, LOX, HSDL1, DIRAS3

Column: pcbi.1008778.s001.xlsx-h10_EP_Summary-gene
Genes (532): HPCAL1, RUSC1, GATA2, CD36, MANEAL, MTMR4, ABR, PJA1, DIP2C, HADHB, ABCA2, LZTS1, ADD1, CALCOCO1, NR4A2, CCDC92, AP1M1, GABARAP, NHLH2, AP1S1, PCGF3, ZFP1, DYNLT2B, INA, CFAP52, ASPNAT, RIMBP2, CACFD1, AMOT, SLC18A3, EPHB2, MAPK8IP3, GPC1, SPPL3, RHBDL3, DNAAF9, CHRNA3, SAXO4, STMN1, KLHL5, KIF21A, TUBA1A, TMEFF2, NES, MAB21L1, CNTN4, EVI5L, LRRC27, SLC10A4, LGI1, PDZRN3, ISL1, STUM, CRMP1, SDC2, AGO1, LMBR1L, STAMBPL1, CDKN1C, MOK, IQSEC1, NKX6-1, RERG, CORO2B, KLHL35, IFT52, LHFPL6, SLC25A20, RAB2B, TET2, VIM, CSNK1E, NGFR, PCED1A, DLX2, PDIK1L, GAB2, CXXC4, IFT27, BTG1, ZSCAN9, RETREG2, PPP1R15A, KLF10, RHOA, OBSL1, PIGH, SUN2, GLI1, CLIC1, RACGAP1, BCHE, RPS6KA2, MCTP1, RIMS3, MAP3K10, SLIT1, TRIM2, ARMCX1, CACNG4, ZEB2, KIAA1549, FANCF, MEIS1, CCDC28B, H6PD, ECT2, FAIM2, ZMYND10, TMEM198, GATD1, EFCC1, LHX6, PFKM, CELF6, UBE2QL1, ATP6V1H, NUMBL, CELSR3, CCN2, STK32C, PDLIM1, BEX1, SLC15A3, AP3B2, SLIT3, CRB1, CPE, ERBIN, PCDH10, CBFA2T2, RAB18, DYNC2LI1, MGAT3, EIF4A2, STK38L, ASCL1, FGFBP3, FGF13, ARHGAP21, APC2, MAPRE3, RTL8A, CCDC60, GDAP1L1, KDM6B, ATP6V0B, ZBTB46, PSTPIP2, DNAJB5, CCDC184, C11orf96, FIBIN, DIO3, CDC42EP4, TMSB10, COL4A6, FRYL, NUDT3, ZBTB18, ARL3, PPP1R11, AKR1C2, VPS37B, SOX1, SMDT1, ZSCAN18, LRFN3, TUBB3, MAGED1, LIPG, DCAF7, DLL3, NAP1L3, NEDD1, HES6, SYT4, TUBB6, L1CAM, MRAP2, APOLD1, RALGDS, ACTR10, PHOX2B, MAP3K13, LRP2, LRRN2, EPB41L4A, H3-3B, STX7, C12orf76, VXN, UNC5C, RNF5, CELF3, IFIT5, P4HTM, ATF6B, SMAD1, TRMT9B, SARM1, MARCKSL1, APH1B, ATP6V1G1, DLGAP4, DPP6, NUF2, GATA3, PRRC2B, ITGB1, APLP1, DPYSL2, CRAT, NTN4, ZSWIM6, EDN1, THBS3, ATCAY, PRAF2, ASIC4, IGFBPL1, ONECUT2, FGD3, KLHL22, SLC5A7, SIAH3, DYNC1I2, ELF4, CALM2, PID1, METTL9, PINK1, ANKRD54, NKX2-2, COL4A2, PPP1R2, CAPN2, PLPPR3, NPR2, NDST4, ADCYAP1, ST8SIA1, DDC, IQCE, SYT7, SOX11, EFNA3, TSHZ1, CDH2, PTCH1, ZNF213, MAPK8IP2, APBB1, VGLL3, VGLL4, POU3F4, TPM4, TMTC2, ERMN, PLXNA4, MIEF2, RIMKLA, PGBD5, SLC35E2B, GRK5, NIM1K, RTL8C, AASDHPPT, PRRT2, DYNLRB1, COL5A1, MEX3B, CYB5D2, WNT2B, RBP1, SCUBE1, GPC2, EPHA3, GDPD1, IRF2BPL, RAB5B, CUX2, RTL5, LIX1, P2RX3, CYRIA, PODXL2, SMARCC2, PSRC1, MAPK11, CCN1, DAZAP2, KLC1, ESRRG, TBX20, COMMD3-BMI1, PTCD3, SEMA3D, SUMO3, SATB1, UBE2E3, SNX18, CAMLG, DDIT4L, NPTX2, FAM219B, KLF3, DHX40, ZNF48, CPLX1, ARL4D, IFT80, VMA22, SSBP2, ANKRD1, BOC, LRRC4B, BSN, UBXN11, BRSK2, EFNB2, SPON1, HP1BP3, SNCAIP, ING4, SHF, TXNRD1, GSTA4, SHC2, STMN3, SPNS2, BTG2, USP30, ZNF618, PHACTR3, THEM4, CBFA2T3, ARHGAP36, PLEKHA2, BSCL2, PIK3C2B, VEZF1, HABP4, TSHZ3, H2AZ2, ST3GAL1, NEK7, DGKG, ENPEP, PKM, ZNF467, EVL, BAHCC1, AKR1C1, IL1RAP, KALRN, ABCA1, ABLIM2, JPT1, FAM107A, TP53INP1, ST18, FREM1, CXCR4, FHL1, HOXB2, NEUROD4, HSD17B11, STMN4, KLHL24, ZSWIM5, FEV, PNMA1, P3H2, PLEKHO1, FBN2, TMED10, CRACD, CDH11, TSPAN11, SULT4A1, ACAP3, KDM4B, ST6GALNAC5, SENP7, SOX8, IGDCC3, BEX4, DPYSL4, AGAP3, DCBLD2, GTF2I, DNAL4, ZSWIM4, APBB3, SEMA3C, FUT8, CUEDC2, RASSF2, NKX6-2, ADGRL2, ARVCF, GDAP1, BBS2, UBE2B, TTYH1, ZC3H12C, SYT6, NOVA1, ATAT1, MEIS3, ELAVL4, ACTR1A, FSTL5, CLDN2, TAGLN3, ATP2C2, RASD1, IGLON5, SERP2, ARK2C, PHF21B, TMEM17, KCNJ8, COLGALT2, SLC16A14, CNN3, GRIK3, TCF12, DIABLO, NACAD, DCTN2, MN1, NISCH, ANKRD6, ZEB1, NEDD4, ZNF71, SST, UBASH3B, BAZ2B, SNAP25, FLRT1, UBALD2, CDH6, NKX2-1, GLI3, MTFR1L, C1QL3, CDK16, LRRN3, AIP, CELSR2, SPIRE1, PRDX6, ZBTB5, NEFM, CLSTN3, ILK, REM2, CFAP300, SH3BGRL, ADARB2, CRABP1, WLS, PAFAH1B3, STK39, MLLT11, DUSP8, RGS2, SYNGR1, GPSM1, LURAP1L, PTOV1, LHX4, POU3F2, GNG3, DUSP3, RGS20, DENND2A, S1PR3, PRPH, PTPRN2, GAP43, CCND1, SMIM8, RPAIN, MLLT1, MAGED4B, CRIP2, ODF2, CFAP20, ACKR3, RHOB, RHBDD2, MDGA1, SERTM1, ZKSCAN2, RAB3D, CUX1, TTC28, MAB21L2, RAI14, C1QL4, THSD7A, PTBP2, CFAP206, SLC35D2, ABCA3, CD46, SOS2, NDUFC2, MAT2B, NAP1L5, GNB2, IGBP1, UNC79, CNTFR, EBF1, PRSS23, EID1, NKIRAS2, PRC1, MAGED2, SMPD3, PLXNA1, APBA2, SHH, SMIM29, TM7SF2, PAK2, THRA

Column: pcbi.1008778.s001.xlsx-h10_DEUp_Summary-gene
Genes (318): RSRP1, MYLK3, IFITM1, POSTN, TEKT2, RNASE4, CHPF, BTD, COL6A3, FGF8, SHH, CHST8, NECTIN3, MCRIP2, RNF32, RBMS3, RPRM, FERD3L, POU5F1, ROMO1, H1-0, RSPH9, PAPSS2, CNMD, SPTSSB, HIF3A, RGS10, GPRC5C, RARRES2, CDO1, FST, SCHIP1, ALDH3B1, FOXD1, TXNIP, PJVK, FOXA1, PITX2, SNCG, STOML3, OTOL1, CNST, SIM2, MPPED1, CYP26A1, SDHAF4, FOXA2, PFKFB4, HOXB5, WDR81, C8orf34, C4A, RASL12, CCT6A, CXCL12, LRP2BP, CHRNB4, CDKN1C, CFAP45, RNF215, SIL1, PROCR, ITIH5, COX14, PAQR5, LUM, CCDC3, H1-2, SRL, CDHR3, L1TD1, KLHL4, PRLHR, SAMD13, NLRP12, CAPSL, F12, AARD, KREMEN1, CIBAR2, ANKRD37, SKAP1, JOSD2, PACRG, TNFSF9, DRC1, NT5M, TLCD2, EBF1, FOXD2, JAK3, GSTT1, STK33, TLE2, GARIN5A, CABP4, SLC5A7, TWIST1, DNAH2, RNF144B, RXRG, NKX2-1, CHRNA3, DDIT3, CFC1B, NKX2-8, RHOU, MEST, SP5, RAMP1, LDB3, FREM1, ERBB3, H2AC18, RASSF5, CFAP300, OLIG3, CD36, ARHGAP36, GLYCTK, IGSF8, CFC1, ODAD1, DPYD, NKD2, WNT4, RPS19, HTR3A, FGF10, NQO2, TBXA2R, MZT2B, DLK1, DCN, MIF, FAM81B, DSC3, TSPO, PRPH, ALKBH7, CAPN6, CTSF, ST6GALNAC3, CCL5, FTL, SLC18A3, PHOX2A, VKORC1, CMTM8, CCNA1, TMEM256, DDIT4, DCDC2, P2RX3, PRR29, CLXN, WHRN, SAXO4, TMEM42, PHOX2B, STK32C, DNAAF3, ABRAXAS1, CFAP65, UNC5A, EXD3, SELL, PKIB, ST6GALNAC2, FAM131C, FABP3, PTER, SELENOM, CFAP90, ELMO1, TIGD4, IL20RA, BOLA1, SIX6, RGS1, SMTNL2, TNNI1, DYNLT5, LGI3, SPAG6, PLTP, DRC10, C1QL3, WNT8B, KCNJ5, CXCL5, POLR3G, STRA6, S100A4, XKR6, GPER1, BBC3, RPL39, BGN, RGS22, COL6A1, SLC16A3, PTP4A3, SCGB1A1, SNX18, VAMP5, INMT, IGFBP6, ZIC1, LPAR6, ZDHHC1, VWA3B, NEFM, JUND, TGFBI, COXFA4L2, RTN4R, TMEM101, MAK, SPACA9, NEUROD4, SSR4, APOC1, C1QL1, GCK, PLP2, H2AC19, CCDC169, RSPH1, CNTN2, COL6A2, ARX, CFAP210, ITM2A, CXCR4, SMIM24, F5, TFF3, NOL3, GIPC2, CCDC170, COX7A2L, ZMYND10, KCNMB4, TMEM151A, EHD2, HMX2, TRPM4, RPS29, IQUB, TCAF2, MXD3, SERPINF2, NR5A1, OCEL1, CLEC11A, YIPF2, TBX2, C1S, NTRK1, PSMB8, CD9, CHRNA7, SFTPC, OPRK1, NEFL, NKD1, CIMIP2B, ARMC3, ST6GALNAC5, TMEM176B, TTR, CHCHD5, POPDC1, SSTR2, DPP7, TCF15, C10orf105, RSPO3, ACBD4, PTPRH, SKAP2, CBLN1, TBX20, A1BG, HSD17B8, LMO7, RERG, FLT1, EPCAM, IFI27L2, NAA38, TNFAIP8L2-SCNM1, ALCAM, TLE6, NAGLU, AGT, NKX2-4, CRABP1, TPPP3, SOCS1, CORIN, SPEF1, SERPINF1, ULBP3, ARGFX, TEF, ASB4, FBXO8, FOXG1, GRAMD1C, EPHX1, CCDC13, GALNT3, TRDN, SPMIP6, SMN2, PTCH2

Column: pcbi.1008778.s001.xlsx-h10_LU_Summary-gene
Genes (134): ARF4, LAMB2, SPTBN1, RAP1GAP, HOPX, SCGN, NHLH2, CCDC184, RCAN2, XYLT1, RPS6KL1, MXRA5, CALM1, PLAT, C4A, AGO1, FSTL1, PLXNC1, IDH3A, CEND1, PRPH, OBSL1, LASP1, RFTN1, EPB41L3, KLF5, C1QL1, VAX1, RND3, SHTN1, LEF1, MMRN1, GALNT14, VARS2, EHD2, SPTSSB, IGDCC3, OLFML2A, F5, IGFBP7, LYPD6, NSG1, CCDC186, RAB7A, IGF2, DNAJC3, LRP1B, COL1A2, EPHX1, KCNF1, TAGLN3, FBXO41, SEMA3D, BCAN, MFSD2A, PMP22, CA12, NACAD, RASD2, PMP2, LIMCH1, ATP6V1G1, SPTLC2, P4HB, ITGA3, STMN3, RASGRF1, F3, NECTIN3, RAB31, SIPA1L2, PCDHAC2, NRARP, CD44, HMGCR, NEK6, ADCY2, DUSP3, RPE65, AGT, ATP8A2, SPARC, SCUBE1, CDKN1A, IFIT2, SFRP4, IFI44L, FBLN5, EPDR1, COL1A1, DCDC2, TMEM255A, GRIN2B, RELN, RBP1, CREBRF, APLP2, VAV3, COL2A1, PPP2R2B, SEMA3C, ITGB1, BARHL1, ID4, RTN1, CDH6, CDC42BPA, NTRK1, CELF2, GPR179, SH3BGRL2, IGFBP3, NPNT, COL5A3, ACHE, SCUBE2, HTRA1, EGF, RNF10, GASK1B, MAP4, ACTG1, POSTN, CRTAP, CAVIN1, SHB, ZIC1, PLAAT3, PI15, MLLT1, RAI14, SUSD4, RPRM, SRPRA

Column: pcbi.1008778.s001.xlsx-h10_LP_Summary-gene
Genes (363): SPAST, SHANK2, NEUROG2, SCMH1, HIPK2, OLFML2B, SKAP2, RIC8B, CLTB, OTP, RADX, RFK, TOX, DNAJC3, PARVB, CD44, TARS3, FYTTD1, MAPK1, MAN1A1, IAH1, VSTM2L, TMED5, APH1A, NECTIN3, HTRA1, TGFB1, WWTR1, TTC33, ADAMTS7, CDK5RAP3, SRGAP2, LRTM1, FEZ2, TCAF1, ANAPC13, PCDHB2, SORCS1, TMBIM6, ULBP1, PLEC, TMEM184B, PPP2CB, TTYH3, CEP19, ARLN, SNN, EXOC4, TSC2, ANTXR2, MACROH2A1, SLC6A15, ERBB4, COL5A3, EPM2A, QSOX2, SPOPL, RCAN1, FOXK2, SIPA1L2, POMT2, TMEM169, METRNL, SCCPDH, CTNND2, AMFR, C14orf132, LMO3, TSPYL4, PTP4A2, BLMH, CYFIP2, RIN2, ADGRV1, CFC1B, BAZ1A, NR2F1, FAM131B, RGMB, YIPF5, MAPKAPK2, PHLDA1, ZNF536, TGFBR3, GREM2, ATF6, CD59, CCND2, RALGPS2, IFI44L, MTPN, PIGS, XXYLT1, VANGL2, AKT1, DUSP4, PRR14, CETN2, GBE1, TPPP3, ANTXR1, RAB21, PDE3A, BICD2, GLT8D1, WBP1L, STAC, TIMP2, RAB36, ERAP1, CRISPLD1, TMEM255A, NEDD4L, CDC50A, PICALM, TMED7, NEBL, CRTAP, FBN1, MTTP, SYNM, SRGAP1, SOBP, CDC25B, SEL1L, TSPAN2, ACADVL, CERK, LAMP2, MYT1, CRIM1, MKRN3, INPP5A, ARMCX3, BCL7A, DUSP1, LHX1, TRPS1, PIERCE1, NR2E1, MARCKS, NR2F2, KAT2B, ZNF606, ARSJ, NOS2, PLAT, PLD3, RASAL2, LEF1, TCIM, AK3, PYGL, SPMIP4, MIB1, AKT3, IFT140, ADGRG6, BACH2, MAML3, PDGFC, TMTC4, ZNF503, EXD2, SLC39A9, CYTH3, STARD3NL, ATXN7L3B, FAABTP, PPIL6, HSDL2, SERPINB9, LBH, SGSM2, CHN2, ADGRA1, TACC1, GSDME, RCAN2, ESD, SPARC, ZNF250, CAND2, ADAMTS12, IRS1, LAMP5, CDK5R1, ARMCX6, ZNF436, APLP2, CREB5, TMEM97, KLHDC8B, CDO1, PREX1, ELMO1, TOX3, DSC3, PIGA, LZTFL1, HIGD1A, DPYSL5, P4HB, IL13RA1, CDK14, RBM24, KREMEN1, CHRDL1, TMEM59, NCALD, CD200, FADS1, SGPP1, FAM167A, BCL11A, HACE1, AMPH, PTP4A1, CHMP4B, PPP4R3B, SHROOM3, GASK1B, PRTFDC1, PLGRKT, PRMT2, SLC12A2, ARHGEF17, SH3BGRL2, EXTL3, CLASP1, CD47, CPXM1, GNAS, ZFAND3, GLB1L, NCOA6, TMUB2, CCDC167, BARHL1, TASOR, BMP6, JAZF1, SERPINF2, MRTFB, ARL8B, KDM7A, RABGAP1, GREB1, BPNT2, RSPH4A, IGF1R, IKZF2, TBC1D9, AFAP1, GREM1, GSTM3, TMEM106C, RGS9, MYOF, LOX, HES5, TEX9, SDCBP, EMP1, DCDC2, EBF4, TBC1D20, PPP1R14C, APPBP2, SETBP1, CAP2, DDAH2, B4GALT6, ANXA2, SKA2, FSTL1, NDN, ANXA1, ZBTB21, DACH1, FRMD3, MKRN2, ARNT2, TCTN2, ABCB1, MSI1, SETD7, CFAP77, MAZ, NHERF2, SOX4, CD99L2, LUM, FOXJ1, MTSS2, PCDH7, PDLIM3, PDLIM5, EFR3B, SULF1, TTL, ATP7B, SLC35D1, PLXNA2, ADAM9, REEP3, ARL2BP, SNCA, DTD2, LGI4, CALM1, ADAMTS1, CDH18, SCML1, VEZT, CKB, UNC13B, GALNT16, TMSB15B, AKIRIN2, TMEM65, DYNLT5, XYLT1, TNRC18, TRAF3, AK5, SCRN1, TRAM2, VOPP1, TRIB2, TMEM47, PRTG, SPATA13, FKBP9, PSAP, LAMB2, CCDC81, MAP6, SORT1, ALDH5A1, CERCAM, ZFP91, QKI, CFAP184, ADAMTS16, GFRA1, KIF5B, UCP2, HSBP1, WNT5B, ZNF532, SOX6, CFL2, FAXC, DNAJB11, LIMCH1, SPOCK1, TMEM121B, GLB1L2, CDH7, FNDC3A, RHOBTB3, NOL4L

Column: pcbi.1008778.s001.xlsx-h10_DEDown_Summary-gene
Genes (673): ADCY8, RABEP1, NFKB1, PRNP, MSANTD1, EPHA5, HTR7, CDH20, PMP2, EOMES, POU3F3, HPGD, LMOD1, ALDH1A1, LSAMP, CSGALNACT1, HEG1, LFNG, ZNF608, NWD2, ANKRD52, FLVCR2, SLC12A2, CAV2, ONECUT1, CNN1, KCNJ13, ITGAV, ARMCX4, DYNC2H1, RIMS1, COL8A1, MYH9, SYNJ2, ROBO3, KCNMB2, GABRG1, PGM5, ADCYAP1R1, VSX2, EDN1, IFI16, CHGB, KIAA1217, SERINC5, NUAK1, SHOX2, DAAM2, EML6, TCERG1L, PTPRR, IFFO2, STXBP5, ALDH2, FAM107A, DOCK10, FUT9, KIAA0408, KIDINS220, RYR2, WNT2B, ST8SIA5, ARSI, HEPACAM, ADAM22, GDF6, PGM2L1, BIVM-ERCC5, IL11, GABRA1, NRK, NIN, ALPK2, SMARCA2, CA8, NBPF1, LAMA4, TGFBR2, IGSF11, NOS2, SAMD4A, PRAG1, PLEKHG4B, PLCH1, CSF1, EGR3, ALS2, WDR47, PLAU, SAMD12, TNFRSF9, LHX9, EGF, VSNL1, MXRA8, EPHB1, DRP2, COL25A1, CSMD2, RGS8, VANGL1, MYO1C, GRM5, CAMK2D, ZNF605, PXDN, COL5A1, SLC6A9, GALNT17, DOP1A, NOX4, ARHGAP20, NRXN1, STXBP5L, MYT1L, COL11A1, FZD5, SNAP25, SYT16, E2F7, LRRC1, NID2, PLK2, MAMDC2, BSN, HSPA12A, GPRASP1, CCN1, HBEGF, CNTN5, MECOM, MBOAT1, GRM1, SCRG1, SYTL2, CADM2, CDH13, RASSF2, LMCD1, GRIA3, GAS7, ZFHX2, SERPINB8, MTUS1, FLNA, UTRN, VCAM1, IGF1R, GPC5, ATP6V1C1, PALLD, AHNAK, FBXO25, TAGLN, GOLGA1, CRHBP, PCGF5, PRSS23, IGFBP3, MTUS2, CA10, ABLIM3, CENPF, HS3ST3A1, CA3, SLC15A2, RBM20, GRIA2, PDZRN4, SPHKAP, GSG1L, DMXL2, TAFA1, TBR1, COLGALT2, TRIM56, ANKRD18B, CHRNB2, PDE1C, LIX1, RGPD5, LAYN, LUZP2, FRRS1L, FIGN, PAK3, NPY2R, SCRT2, ADCY1, EPHA2, AKAP12, CLDN1, MBP, CACNA2D3, TMOD2, LRFN5, PCDHGA10, FBXO32, APC, ZNF81, DNAJC6, JUNB, GABBR2, ATP9A, IER3, CDK6, CALD1, UACA, IL1RAPL2, GADD45B, SLC23A2, MACROD2, BLTP1, FGF1, FOSL2, CCSER1, CALHM5, ARL10, IQCJ-SCHIP1, FLNC, PRR14L, CNTN1, LRRC7, GRIP2, CHD5, LIF, GRID2, AKAP6, NAV1, AKAP5, KIFC3, DLGAP1, INSYN2A, MATN3, CCN2, RUNDC3B, ADGRG6, GHRH, TEAD1, LYST, PLEKHA4, PCSK7, NSF, OLFML2B, DSCAML1, EMILIN2, GRIK3, FBN2, RPE65, SMAD6, CARD10, ACTN1, ACTN4, MEIS2, CSMD1, CNTN6, SORBS3, DYNC1I1, VGF, CP, STS, ZNF185, HSPG2, EFNB2, ARHGAP10, ANO5, ZNF804A, JPH2, ITPR1, CAPN2, GATA3, IGF2, SPARCL1, NES, SLC36A1, MYO5A, ERC1, MYL9, FBN3, NCAM2, ITGA11, MINAR1, CDH8, OXTR, RYR3, SALL3, PAX6, CDKN2B, IGF2R, FMN1, TENM1, P3H2, ITGA3, HS6ST3, ADAM9, TACR1, RBFOX1, STARD13, SEMA3A, GABRB2, MOXD1, SHROOM4, EGFR, PAPPA, NFKB2, SYNJ1, GATM, NECTIN2, ANKRD34B, PRSS12, PRSS35, NRG3, IRS4, PDE8A, RAPGEF4, PTPRZ1, MMP16, STK10, LAMP3, KCND2, WTIP, OPCML, CSMD3, TPM1, KCNQ3, CARTPT, GNG11, MYLK, CACNA1E, SEMA3E, SPOCK1, RAPGEF5, ACSL1, SLC1A1, NR2E1, PTPRT, CABYR, C6orf141, NPPB, RCAN1, LRATD2, THBS1, GALNTL6, MSRB3, SCUBE3, SLC4A4, TFPI, C11orf87, FAM117A, LRRC4, RAB3B, NRIP3, SATB2, GRIN3A, SLFN12, FBN1, ZNF365, MYO9A, FLNB, GABRA2, NDRG2, LGR5, MATN2, SFRP2, PIK3AP1, UBD, ITGA1, IL32, SERPINI1, FAM13B, MDGA2, ARHGEF6, LGI2, DAPK3, CYP26B1, TEAD3, NCR3LG1, TMEM132D, GRIK1, EBF2, MYRF, ETS1, TMOD1, CNTNAP5, NOVA1, UNC13C, PLCB4, GPRIN3, TMCC3, PCDH9, PLPP3, NDST1, FILIP1L, ST7L, SIPA1L3, FEM1B, GPHRB, CAVIN1, GRIA4, FAP, TRIM67, SLC18A2, NHSL1, ELK3, DNAH5, MCF2, CRIM1, BEND6, PLEKHA1, KCNA5, SORBS2, CDH2, KIRREL1, CCDC85A, BCL2L11, THSD7B, TNFAIP2, ABCB4, MYBL1, ABTB3, COL4A2, RAB11FIP1, AJUBA, CEP128, CLDN2, HNMT, ATP8B2, LRRC3B, TXNRD2, WWC3, ELMOD1, RFPL1, ZNF462, SH3BP5, OSBPL3, SORCS3, PTPRD, COL12A1, SGCD, SCN5A, SYNPR, REV3L, TRIM24, ACTA1, PPP1R16B, SLC24A3, SLC8A3, CHL1, COL4A1, HSPB8, TMEM74, LAMC1, TRHDE, NPM2, NABP1, DGKI, OLFM3, HRH1, DSEL, PLXND1, PLEKHG1, SP8, ARSJ, GLI3, ME3, SHISA2, AMOTL2, CNTN3, CREB3L2, SLC4A10, RIPOR2, PDGFRA, ADGRL4, RGS5, SIK1, TLN1, PHF19, ARHGEF40, DIXDC1, STRIP1, NEXMIF, ST6GAL2, ADGRB3, NDST4, SLC24A2, ANKRD1, GREM1, SOCS3, MAGEE1, FN1, PLD5, GLRA3, MAPK9, PARVA, COL5A2, ARNT2, SERPINE1, PDGFB, TNFRSF10D, ATP2B2, NEXN, GPC6, PCDHA1, APC2, GSX2, SCUBE2, DOK6, SLC6A11, PLEKHH1, TRPC5, ANXA1, EGR1, PPP2R2C, OGFRL1, DIPK1C, GUCY1A1, PDZD2, CA4, CLIC6, WNT5B, GARIN1B, SH3GL2, GNAL, PENK, RNF180, USP34, SLC6A4, SPTB, PRKCB, LSM11, ANK3, PCDH15, ANGPTL1, COL22A1, CEMIP2, HERC1, GLI2, NEDD9, USP49, BOK, KCNIP1, NID1, MID1, ANKRD33B, MFAP5, PLCE1, TNFAIP3, CSRNP1, FAT4, KLHL14, TAL1, DNM3, ADAMTS9, TIMP4, NAP1L3, ZBTB38, PALM2AKAP2, DRAM1, RIC1, LAMP5, MERTK, ATP8A1, NBEAL1, KIF3B, SPHK1, POU6F2, EEPD1, PDGFRB, RAB31, TPH2, ADAM19, ASXL3, SH3GL3, TEX2, MTMR7, PAQR6, SLC17A8, WDR7, ITPR2, KAT6B, ARL4C, TIAM2, ANXA2, SHROOM3, UNC79, SGMS2, MYO9B, NBEA, KRT222, ACTA2, FRMD6, ROBO2, DLG2, TCEAL2, GDF10, FAT1, PPP2R3A, ERC2, ESRRG, PLCB1, ZBTB16, CACNA1A, TFPI2, HOXA1, ACTC1, NDP, RAB6D, BCAN, NFE2L2, FGF12, NEK6, AKAP7, GCH1, NACC2, C1orf216, CDH11, DOC2B, LATS2, CNTNAP4, COL16A1, MYOF, SGIP1, ENC1, PNOC, NTRK2, LRRC8C, SYN2, KANK4, AXL, GRM7, NAP1L2, TFAP2A, LOXL2, NAV3, LAMA5, SOX1, FEZF1, ELF4, LIMS2, PI15, GRIA1, PTCHD1, FURIN, ZBTB8B, MYH10, MYCBP2, TMTC1, SLFN5, MCTP1, BMF, BRCA2, SCN2A, GLIPR1, PPARGC1A, TRPM3, CHST2, NCAN, ANK2, TKTL1, TMEM88, LTBP1, NETO1, CARD16, MAB21L1, PCDH11X, APBA1, CREG2, CLSTN2, PITPNM3, ROCK2, CAV1, KCNA4, TGFB2
